Paper: PMC6420226
Source: Rummagene, which extracts columns of genes from supplementary tables. Genes are given as human symbols even where the study used another organism, and not in the table's order.

Column: v1.xml-Table_1-Name
Genes (13): DIO2, SELENOW, SELENOV, TXNRD1, DIO1, MSRB1, SELENOT, GPX6, GPX3, SELENOO, SEPHS2, SELENOM, SELENOK
